Gene lists read by software from the paper's tables and supplementary files (Rummagene). Names were converted to human gene symbols, whatever the organism studied; row order is not kept.

Genes (8): C12orf57, C2, C3, C4A, C5, C6, C7, C9
Column: 41598_2025_9141_MOESM1_ESM.docx-1-Class

Paper: PMC12238343
